Paper: PMC5944403
Source: Rummagene, which extracts columns of genes from supplementary tables. Genes are given as human symbols even where the study used another organism, and not in the table's order.

Column: medscimonit-24-2599.nxml--Gene
Caption: in Table 5 (controls versus MDD all, MDD responders, and MDD nonresponders) and in **Table 6**  Association analyses between individual alleles and genotypes of genes APOE (encoding the apolipoprotein E), HSPA1A (encoding heat shock 70 kDa protein 1), SLC6A4 (encoding serotonin transporter), BDNF (encoding brain-derived neurotrophic factor), and HTR2A (encoding serotonin 2A receptor) in control subjects and patients with Alzheimer’s disease (AD)χ2APOEGeno-typesHSPA1ASLC6A4BDNFHTR2A
Genes (5): SLC6A4 HTR2A APOE BDNF HSPA1A
